Paper: PMC13631262
Source: Rummagene, which extracts columns of genes from supplementary tables. Genes are given as human symbols even where the study used another organism, and not in the table's order.

Column: 44318_2026_886_MOESM11_ESM.xlsx-CARTA_Net_summarize_filt_conser-TFFORID
Genes (256): BCL11A, MAFG, ELF2, TWIST1, CREM, YY1, VEZF1, SRF, MAZ, CREB1, CUX1, JUN, ELK4, ZFX, SOX5, MEOX1, ZBED4, ZBTB7C, NR2F1, ETV5, TFCP2, HOXA3, TCF3, KLF13, BARX1, GMEB2, ELK3, MITF, RREB1, KLF4, ZEB1, NR4A2, OSR1, MTF1, HEY2, TCF7L2, JUNB, PRRX2, RFX7, ATF7, GATA3, RUNX1, EGR1, PKNOX2, GLI2, GMEB1, TEAD2, FOXN3, POU2F1, HOXB3, SP4, TEAD3, NFIA, HOXD3, STAT5B, PLAG1, GLIS1, WT1, ATF1, NR4A1, BACH1, EBF3, MEF2A, GATA6, BACH2, RXRA, HMBOX1, ERF, PBX2, FOXO1, NFATC4, IRF3, PLAGL2, ISL1, HIF1A, FOS, NFIX, EBF1, BCL11B, FOXK1, SMAD5, ETS1, KLF3, TBX1, NR6A1, SP3, TRPS1, RARG, SHOX2, TCF21, FOXP4, CREB3L2, E2F3, TBX20, HAND2, RARA, RUNX2, SNAI2, TEF, MAF, ATF3, TCF7L1, MEIS2, SOX11, FOXP2, ELF1, GSC, SOX4, GABPA, KLF2, HIC2, CEBPD, MEF2C, SREBF2, SMAD4, ARNT2, MYC, CUX2, MSX1, SATB1, PRDM5, HEY1, IKZF2, RXRB, NFYA, PBX3, TBX3, TCF4, LEF1, HSF2, FOXO3, NR2C1, SP1, TCF12, ATF4, PPARD, POU6F1, ETV1, USF2, ETV6, NFYB, MEIS1, ZKSCAN3, ZBTB11, SNAI1, MXI1, NRF1, ATF6, MECOM, FOXF2, LIN54, TFAP2B, NFYC, PRRX1, FOXC1, ESRRG, FOXJ3, HOXB2, FOXD1, NFKB1, E2F1, NFATC3, MGA, PKNOX1, NFE2L2, IRF2, GLIS3, NFATC1, REST, EBF2, NFIL3, PBX1, TGIF2, FOXF1, MEOX2, GLI1, E2F7, FOXC2, KLF7, STAT3, PRDM4, SOX6, XBP1, NFAT5, ARID3A, MSANTD3, HES1, HSF1, TWIST2, MEF2D, SOX12, THRB, TBX15, GLIS2, GLI3, TBX2, CREB3L1, NFIC, ERG, GATA4, KLF12, RORA, NR2F2, NFIB, ZBTB7A, ATF2, ARNT, E2F6, ETS2, PATZ1, TFDP1, SMAD2, CREB3, ELF4, NR2F6, RELA, TGIF1, FLI1, BNC2, THRA, SMAD3, HIC1, CEBPB, FOSB, RFX3, FOXP1, KLF6, ZKSCAN1, TEAD1, TBX18, NR3C1, HOXA2, HOXB4, NR2C2, RBPJ, CTCF, KLF9, IRF8, MAFB, FOSL2, FOXK2, JUND, MAX, NPAS2, PRDM15, ZFP57, ZSCAN21, RARB, PLAGL1, CREB5, CEBPG, NFE2L1, SOX9, CLOCK, ZBTB2, MLXIP
